Gene lists read by software from the paper's tables and supplementary files (Rummagene). Names were converted to human gene symbols, whatever the organism studied; row order is not kept.

Genes (642): ANK1, ATP11A, TSC22D4, KLHL23, RBPMS2, GPIHBP1, TUBA8, PER1, SLC46A1, OXNAD1, SH3KBP1, SLC4A1, MTFP1, SERINC3, TUBA4A, TSC22D3, CCR5, UBE2C, PDSS2, SLC35A4, GOLM2, SF3B5, MDGA1, XDH, TET1, NAA20, GZMM, STK16, AGFG2, TGFBR3, ALDH18A1, RALA, TMOD4, CD52, ANKS1A, AFG1L, IMPACT, IGSF1, ENC1, NMRK2, ARHGEF15, SEMA3C, HOMER1, SAFB2, CCNB2, BAX, STK40, CYP27A1, CSK, CDCA3, FNDC5, VASP, ADM, ENPEP, FBN1, GPX3, CITED4, RORA, CLIP1, FGF16, H4C8, GABARAPL1, LAMB2, LENEP, SLC2A4, HEBP1, RAB3A, CREBRF, NQO1, H3-3A, SEMA3G, TFRC, SCN4B, ATOSA, RCOR2, ATP5F1D, TP53INP1, EML1, LAMA4, PTP4A1, TINAGL1, RXRG, PIAS1, IK, TBL1XR1, ADAM17, KCND2, H2BC10, GCLM, BCL2L1, HIGD1B, NUDT16, FSTL1, PYCR3, KPNA3, COL1A1, HLA-DRB5, EPS8, ATG13, ZMAT3, FAM76A, PPP1R14C, TECR, HSD17B7, NR1H3, TMEM204, SMAP2, WHRN, AHNAK, HERPUD1, CA11, KCNJ8, RNF103, ASB2, PEA15, NDRG1, AUTS2, MPI, HSPB3, FKBP5, VPS45, TNKS, SLC27A1, GPSM1, MLIP, FAS, RNF207, MYO5B, CUTC, MGST1, AQP4, CYP1B1, PITPNC1, PLD4, CBX7, LOXL2, GNG11, CTSV, VPS11, SBDS, OTUD5, TIMP3, HLA-DQA1, E2F2, PXDC1, EIF5, EIF3B, ACTA2, ATAT1, NUB1, RASSF3, GAS6, SMTN, VTN, MRPL34, LARP1B, LXN, RFLNB, PERM1, HSF4, MLF1, MAGI3, SLC12A4, SPON2, QRSL1, MCL1, SNCA, TMEM86A, APOD, ACTB, NAP1L1, MASP1, PSMD2, OGN, CRYBB1, FAM229B, C4B, RANGRF, MYCT1, NUPR2, PSMD10, TIMM8A, MED7, CCDC69, CLIC5, SUPT6H, NFE2L2, IGFBP3, POLR2A, PLA2G5, NFIX, TMEM38B, ANK2, EGFLAM, NR2F6, GSTA1, MACO1, CRIM1, ZWINT, UQCC1, TGFB1I1, IDE, BLTP3B, SLC22A3, PCNT, IRAK3, FRY, SLC26A6, RESF1, IVNS1ABP, ACTA1, ST6GAL1, CALCOCO1, COMMD10, NLK, MAFF, APLNR, BMP4, CDKN1A, RASGRP3, MRPL35, CMC2, GTPBP4, SIK3, MYLIP, LTBP4, RNF144B, TMEM14C, TTYH2, SERPINA3, H2AJ, ATXN10, GAA, SGMS1, EXOC4, LYNX1, SOBP, LUM, SPATA24, PPP1R2, FKBP4, CBLB, NRAP, BCL6B, PIK3IP1, ATRAID, CHAC2, HNRNPA1, PMM2, PAPSS1, UBR1, GCNT1, PDHX, PIM3, AHCTF1, LRTM1, RAD52, GIMAP4, MCF2L, MAPK8IP3, ARMCX5, SEMA3B, MYADM, NKAIN1, PXDN, EVA1C, HOPX, AK4, LRRC3B, CLASP1, CCDC167, CCN2, IPO5, HMGCS2, OSBPL6, TEX2, LYVE1, RTN2, RNF128, PBXIP1, DDX24, MRPL12, AHCY, MYH14, CHORDC1, ITGA6, SYT7, GPNMB, PSMD4, EMCN, PTGES3L, COTL1, GLRX5, GATA6, OTULIN, TMEM35A, PPA1, TSPAN4, CITED2, SH3BGR, AOX1, DDIT4, CD83, GLUL, MMP2, PM20D2, GMFG, NPLOC4, ANKH, LY86, AFF4, MYO18B, TNFAIP8, KDELR3, IQSEC1, FAM110D, GATA2, C11orf52, MFN1, CRBN, GAMT, CD74, PRCD, HCCS, PDE4A, LETM1, FITM1, ATPAF1, ALAS1, SOD1, COQ5, PLEC, SESN1, TSPYL2, ANKRD40, ETS1, CARMIL1, CACNA2D1, FAM117B, NTSR2, LOXL1, RNF169, DIXDC1, FMO2, BOK, GSTM1, VEGFA, HLA-DQB1, MRPL45, CD276, BMP6, ACER2, NRP2, THRA, EMB, TGM2, LPGAT1, PTPRC, PRUNE2, IRS2, CNKSR1, SDHAF4, IFNGR2, SLC38A3, ALAS2, RGS6, AGRN, MRPL19, CEP41, PHIP, SOX7, QKI, AMY2A, TIMP4, LAMP2, NES, ASPH, HBP1, OTUD7B, SLC25A28, ARRDC3, BBS2, C1R, SLC43A3, LRRC4B, SRPX2, DCXR, SYF2, TEF, WFDC1, JADE2, MMP15, PCSK6, NIPA1, DOK4, ATOH8, BPGM, NREP, MAN1C1, SQSTM1, RBM25, CEP57, BIRC2, BOLA3, ST6GALNAC4, SERPINH1, CIPC, CEBPB, CYCS, CTPS2, HHATL, RHOBTB1, WDFY4, NUCLEOLIN, CUX2, SESN2, ISLR, NPM1, HACD1, FHL2, CORO1A, ZNF274, DOT1L, STARD4, PBLD, TTLL1, PPP1R12A, PKIA, EI24, ZMYM5, PHLDA3, TBC1D15, TSTD3P, AHSG, SLC3A2, CCDC71L, SLC25A19, MFHAS1, KLHL30, TNS2, ATXN2, PIR, KY, TMX2, PTGDS, TNRC6A, SH3PXD2A, NACC2, ABRACL, TMBIM1, NFKBIA, PWWP3B, HPDL, EFHD1, NAMPT, METRN, ITGB6, HCN2, GRIA3, CRY2, NAV1, MAP3K6, HJV, PTMS, GSTM5, IGF1, RPL12, DMWD, GDA, TRAF3, EFR3B, ANGPT1, PLPP7, PSMC1, DRAP1, PPM1L, MARCKS, ADRA1D, ADH1C, UQCC4, ZNF710, CEBPD, MAN2C1, SPSB1, NBR1, LGALS3, EPHX1, GHR, COL5A3, TMTC1, IL6ST, COX6A1, SMOC2, ANKRD1, MEOX1, PGAP2, INPP5K, GNG10, ARMC1, ETFBKMT, ZBTB44, DYSF, KLHL31, PDP2, OPA3, HSPG2, CCL24, FSD2, KCNK2, DEPDC5, LSM2, ABCA5, PHYHD1, ADK, HBB, LURAP1L, LONRF3, CKS1B, EFNB3, KCNB1, CD93, INSR, PGAM2, PSMD7, PPIP5K1, PRND, MTURN, ARHGEF19, HSPA12B, PPM1J, BCS1L, HMGB3, RBM33, ZFAND1, CFAP97, TRAK1, RELN, MYOCD, FAM107A, TSPAN9, MYCN, ANGPTL1, POPDC1, RET, SERPING1, CMTM3, FLT1, PLXND1, TSPAN18, GRB14, ITGA9, ADGRF5, KLHL41, GNS, OMD, AFAP1L1, MXD4, FAM81A, YPEL3, MDM2, GRINA, BNIP3, TOMM40L, MORF4L1, NDUFAF4, SIAH1, TRIM54, FGD1, TMEM25, SBSN, CISD3, SMYD1, CP, PPIA, LCP1, COL3A1, FBLIM1, HADH, BFAR, TPM4, FBXO32, PIK3R1, GPD2, NDUFAF5, MAPK8IP1, SEZ6L2, ASH1L, TXLNG, MED1, NRP1, ST8SIA4, TNRC6C, FBXL22, SMG1, HMOX1, TIMM21, DDAH1, MRPL37, NCS1, MYH7, PIK3C2A, PER2, ACSL1, GYPA, H1-2, TRPM7, IGF2R, FAM78A, ATOSB, TMEM205, STX3, IGDCC4, MKNK2, TSPAN2, OSMR, SCO1, DNAJC9, ACTG1, HBA1, CPEB2, APLN, DCUN1D2, FXYD6, NDUFS8, ABCA1, PENK, SRF, CHMP1B, MKKS, SULT1A1, TCF4, KLF15, SLC10A6, LGI1, PCDH12, GLB1, AKT1, HMGCS1, DCHS1, STON2, CALR3, LMOD3
Column: 42003_2022_3942_MOESM8_ESM.xlsx-Dox_multi-omic_signature-Unnamed_1
Caption: constructed a cardiac-specific doxorubicin-dependent multi-omics signature comprising 724 molecules established from 1 phosphoproteomics39, 9 transcriptomics40–4**5**  Supplementary Data 5

Paper: PMC9467976
